Paper: PMC7803615
Source: Rummagene, which extracts columns of genes from supplementary tables. Genes are given as human symbols even where the study used another organism, and not in the table's order.

Column: enm-2020-683.nxml--Gene
Caption: the specific mutation loci, of patients with positive genetic analyses results are presented in **Table 3**  Germline Mutations and Clinical Phenotypes of PPGL Patients with Positive Genetic Analyses ResultsSDHASDHBVHLMAXNF1RETSDHD
Genes (7): VHL, MAX, SDHD, SDHA, RET, NF1, SDHB
